Gene lists read by software from the paper's tables and supplementary files (Rummagene). Names were converted to human gene symbols, whatever the organism studied; row order is not kept.

Genes (6): C1QA, C1QB, C1QC, C1R, C1RL, C1S
Column: 41598_2018_Article_26380.nxml--Gene
Caption: A total of 22 SNPs were selected for the discovery screening. These included **1**  Information of SNPs from HapMap CHB databaseC1QAC1QCC1QBC1SC1RC1RL

Paper: PMC5966390
